Source: Rummagene, which extracts columns of genes from supplementary tables. Genes are given as human symbols even where the study used another organism, and not in the table's order.

Genes (33): AGRN, BACH2, BIRC5, CDK12, CHD7, CIMIP2A, CR1L, CYBB, DNAH9, DSP, EHMT1, ETS1, FLT1, FRY, IGF2R, JAK2, MALRD1, MCM2, MUC5B, MYF6, MYO15B, NCF1, NR1H3, NSUN6, OR11H12, OTOG, PABPC3, POLR3A, RGS2, SETSIP, SMO, SPRY4, ZFAT
Column: 10067_2021_Article_5684.nxml--Gene
Caption: (Fig. 1). These patients had various affected organ systems, including the nervous system (in **2**)  Variants of interestAGRNSETSIPRGS2CR1LMCM2SPRY4DSPBACH2IGF2RNCF1SMOCHD7ZFATJAK2FAM166AEHMT1NSUN6MALRD1POLR3AMUC5BOTOGNR1H3ETS1MYF6PABPC3FLT1FRYDNAH9CDK12CSH1/CSH2MYO15BBIRC5OR11H12CYBB

Paper: PMC8357727
